Gene lists read by software from the paper's tables and supplementary files (Rummagene). Names were converted to human gene symbols, whatever the organism studied; row order is not kept.

Genes (12): HTR1A, HTR1B, HTR1D, HTR1E, HTR1F, HTR2A, HTR2B, HTR2C, HTR4, HTR5A, HTR6, HTR7
Column: 41598_2018_Article_35449.nxml--Gene_name
Caption: Amphetamine target proteins were predicted and ranked by their docking scores (shown in Table **2**)  The predicted protein targets for Amphetamine/Captagon using HTDocking program (docking score represents −logKd)HTR1AHTR1BHTR1DHTR1EHTR1FHTR2AHTR2BHTR2CHTR4HTR5AHTR6HTR7

Paper: PMC6381188
